Gene lists read by software from the paper's tables and supplementary files (Rummagene). Names were converted to human gene symbols, whatever the organism studied; row order is not kept.

Genes (6): CD28, CD40, CTLA4, HAVCR2, IL10RA, TNFRSF4
Column: pharmaceuticals-09-00064.nxml--Aptamer
Caption: applications in future medicine. The use of aptamers in cancer immunotherapy is more recent (**Table 1**)  List of immunomodulatory aptamers described in cancer immunotherapyCTLA-4PD1TIM3IL10R4-1BBOX40CD28CD40

Paper: PMC5198039
